Source: Rummagene, which extracts columns of genes from supplementary tables. Genes are given as human symbols even where the study used another organism, and not in the table's order.

Genes (10): ADAMTS13 CFHR1 C3 CFI CFD CFHR3 CD55 CFH CD46 CFB
Column: JCMM-28-e18105.nxml-TABLE_2-Unnamed_3

Paper: PMC10863978
